Paper: PMC9114395
Gene lists read by software from the paper's tables and supplementary files (Rummagene). Names were converted to human gene symbols, whatever the organism studied; row order is not kept.

Column: 41467_2022_29920_MOESM3_ESM.xlsx-SD4-Unnamed_13
Caption: **1**  Supplementary Dataset
Genes (20): ACVR2A, APC, ARID1A, ATRX, AXIN2, CDH10, CDK12, CSDE1, EIF1AX, ERBB2, ERBB3, FAT1, KMT2C, KRAS, NF1, NF2, PIK3CA, PTPRB, STAT5B, TGFBR2

Column: 41467_2022_29920_MOESM3_ESM.xlsx-SD4-Unnamed_17
Caption: **1**  Supplementary Dataset
Genes (5): ATM, CDH10, FOXA2, PIK3R1, PPP2R1A

Column: 41467_2022_29920_MOESM3_ESM.xlsx-SD5-Unnamed_4
Caption: **1**  Supplementary Dataset
Genes (7): C12orf57, C2, C3, C4A, C5, C6, C7

Column: 41467_2022_29920_MOESM3_ESM.xlsx-SD6-Unnamed_4
Caption: **1**  Supplementary Dataset
Genes (6): C12orf57, C2, C3, C4A, C5, C6

Column: 41467_2022_29920_MOESM3_ESM.xlsx-SD7-Unnamed_7
Caption: **1**  Supplementary Dataset
Genes (95): ACO1, ACVR1B, ACVR2A, AKT1, AMER1, APC, ARFGEF1, ARHGAP5, ARID1A, ARID1B, ASXL1, ATM, ATRX, AXIN1, AXIN2, B2M, BAP1, BCL2L12, BCL9L, BMPR2, BRAF, BRCA2, CASP8, CDH10, CDK12, CDKN2C, CIC, CNBD1, CREBBP, CSDE1, CTC1, CTCF, CYLD, DAXX, EIF1AX, EP300, EPAS1, EPHA2, ERBB2, ERBB3, FAT1, FBXW7, FLT3, FOXA2, GATA3, GLI1, HLA-A, HLA-B, HNF1A, KDM5C, KDM6A, KMT2C, KMT2D, KRAS, MAP3K1, MED23, MEN1, MLH1, MSH2, MSH6, MUC4, NCOR1, NF1, NF2, NFATC4, NOTCH1, NOTCH2, NR4A2, PBRM1, PIK3CA, PIK3R1, PPP2R1A, PTCH1, PTEN, PTPRB, RNF43, SETD2, SMARCA4, SOX9, SPEN, SPTAN1, STAT5B, TBL1XR1, TBX3, TGFBR2, TP53, TSC1, TSC2, UBR5, WAS, WASF3, ZFHX3, ZMYM3, ZNF750, ZNRF3
